Gene lists read by software from the paper's tables and supplementary files (Rummagene). Names were converted to human gene symbols, whatever the organism studied; row order is not kept.

Genes (12): ABCB11 ABCB4 ABCC3 ABCC4 CFTR CYP27A1 CYP7A1 FGF19 NR1H4 SLC10A2 SULT2A1 UGT1A1
Column: v1.xml-Table_1-Targets

Paper: PMC5646688
